Paper: PMC9793579 (part 2 of 2)
Source: Rummagene, which extracts columns of genes from supplementary tables. Genes are given as human symbols even where the study used another organism, and not in the table's order.

Column: 13059_2022_2837_MOESM2_ESM.xlsx-Sheet1-Unnamed_23
Caption: S1 at 91 million genotyped and imputed genetic variants, we observed a total of **2**  Additional file 2: Table S2. Association results for the multi-ancestry index SNPs with the gene prioritization
Genes (497): HPD PLA2G12B PEPD BRI3 GALNT6 HPN CCND3 KPNA4 PIAS4 EML4 PCM1 MARCHF8 DENND4C SETBP1 CMTM6 USP3 BCL2L11 IL1RN DLK1 USP35 DAB2 VIM THRB MTUS1 NBR1 INHBC FCHO2 ITCH AFF1 RRAGC FOXP1 TRIM5 SCARB1 ID2 ZNF664 NBEAL2 FKBP4 ABHD15 LASP1 ZNF423 ACAA2 ABCG8 HMGA2 SLCO1B1 ZC3H12C ZNF652 AKIRIN1 SLC22A4 SNTB1 SYNJ2BP PAQR9 PDIA3 SPTA1 AKR1C4 HTT GSTA1 TP53 HDHD5 MYO9B HGFAC EMILIN2 SSH1 HELZ LITAF ZBTB10 MARCO MARK2 BACH1 PNPLA3 ZNF638 TMEM40 ADH1B SHROOM3 ZFPM1 L3MBTL3 ELL COPS2 COL18A1 UNC5CL ABCA8 ABCG1 GCA APOB SCAF11 RBM6 SMC6 NFIA ITGB6 BAHD1 CD300LG KLF15 RBCK1 LIPC PTGER3 AKNA GTF2A1 MERTK ABCB11 SGTA CDKAL1 RNF103 RNF144B GPR146 MBL2 CNKSR1 PTPN3 KDM5A IKZF1 ARF4 USO1 TMPRSS6 MAPKBP1 DMGDH LDLR ZFP1 TMBIM1 NYNRIN KRT78 NR5A2 NF2 FAM13A ANXA9 ARHGAP15 ZFP64 INSR CYP2A6 GCOM1 ARL15 UBAP2L EEIG1 ARHGAP10 CHD4 MCM6 MTSS1 MAF GCLC ERLIN1 CREB3L3 PCK2 SCCPDH BCL2 MBNL1 ZNF644 MTTP RARA UAP1L1 OIT3 MON2 PTTG1IP ID1 NPC1L1 ELF1 NSD1 CREB1 FOXN3 SEC14L4 ASCC2 PCK1 WDR26 MISO1 OSGIN1 TMEM150A TMED5 AZIN1 MLXIPL CHD9 FABP4 TOM1 PELO CHIT1 SP1 CD163 CETP USP34 CMIP GALNT2 FRK APOA5 EMP1 RAI1 EVI2B GATA4 ONECUT1 TTC38 IRF2BP1 UBE2I PLCG1 BANP KCNK3 FPR3 NUFIP2 HIPK1 PPM1A ITSN2 RIGI PCCB POC1B TTC28 HK1 DUSP6 MAP3K4 TMBIM6 COLEC11 PON1 WDR43 ADNP2 TXNDC11 TBC1D10A ZMYM4 SKAP1 HSPA4 ZMIZ1 ZZEF1 APOH LARP1B PLK2 RBBP5 SNX13 CCDC97 HMGXB3 LIPA PCSK9 FLACC1 DDA1 FNDC3B VEGFB EFNA1 TET2 ZFP36L1 TGOLN2 SBSN SULT2A1 ST3GAL4 PTBP1 MGA NRIP1 TM4SF5 SPTY2D1 TNFAIP8 IGF1 ARID5B DNAJC13 ZNF746 LPL MYLIP TSC22D2 SLC17A8 ZC3H4 BNC2 FGFR4 RASIP1 BTD ARCN1 FBXL17 MBTD1 SESN1 SEC31A SDC1 LAMB1 RAB21 EPHA2 NAGLU NPC1 XRN1 UBE2L3 NR1I2 CCND2 RRBP1 ANKRD28 EYA3 AKT1 ABCA6 PPP5C MAP3K1 HNF4A TNPO1 SDR9C7 ADAM15 RAB10 MAP2K5 CD164 KDELR2 ZNF607 PLCE1 LHCGR BMF S1PR2 GATA3 IRF1 FRS2 WASHC4 ANGPTL4 SERTAD2 HLF EHBP1L1 TF CLIC4 PLXND1 PGS1 AMPD3 M6PR VEGFA PID1 SMG6 LAMP1 ABCA1 COPG2 CEBPG PDXDC1 ASAP3 MUC2 B4GALT1 F13B FST NUCKS1 PTCRA ADCY9 LUC7L2 NAT2 PPARA MPO SDC4 RNF145 GRB7 TCF15 SLC67A1 CITED2 PPARG LIPG REPS1 ACO1 ORM1 TTC39B MFHAS1 PDE3A TBC1D8 PROX2 TRPS1 NFIB PPP4R1 CUX1 ADD1 HYOU1 GCHFR BPTF GPIHBP1 PPP6R2 TRIB1 LEPR TRAF3 CPEB4 TCF7L2 IKZF3 RXRA CYP26A1 FUT3 SLC33A1 PHETA1 SMIM24 ANP32B GAS6 IGF2R TIMD4 AVPR1A TCF12 ZFPM2 PNPLA2 PTPN12 CLEC4M CYTL1 FLT1 PDGFC PLPP3 PCYOX1 HCAR1 HNF1A WWP2 EMSY ADRB1 DPYD TPM1 TNKS2 SPTLC3 MFAP3 ATP8B1 MAP3K5 PLIN4 NUFIP1 ZCCHC8 SENP3 VASP SETD5 TENT5C ZBTB20 SERPINA1 PIK3R1 APOL3 LPIN2 FCGR2B RBP4 PLTP GOLGA4 FCGRT STAT3 CXCR4 MET MAFB COBLL1 PXMP4 MEOX2 TET1 PRDM1 ZNF148 SSBP3 CSF1 LY96 NCOA2 SULF2 ITPR2 SELENON BICRA SBNO2 CCDC102A SPIC MITF FN1 IQGAP2 ACACB PRL HMGCR BICD2 TSHZ2 CAST GPAM MEIS1 ASCC3 SMAD3 WDR20 ACTB KDM4B BST2 INSIG2 CEP68 ADAR PNLIPRP2 SLC39A8 AKAP1 LGR6 PDGFD PCSK6 KCNJ2 UBAP1 SKI RBPJ IRS1 ST13 SOX7 PLAUR CDKN1A OTUD7B CTBP2 TSPAN14 KRAS EPS8L3 HBP1 SLC2A2 GTPBP1 MGRN1 AHR ABCB4 VCAN LIMS1 BEND3 NRP1 CAND1 ITGAX MCMBP VLDLR THADA COMT NID2 SLC19A3 NFIC SPOUT1 BMAL1 EEPD1 RREB1 GADD45G CUZD1 LAMC1 CYP7A1 CPS1 LRBA PLD1 UBE2D3 PTPRJ CYP4F12

Column: 13059_2022_2837_MOESM2_ESM.xlsx-Sheet1-Unnamed_24
Caption: S1 at 91 million genotyped and imputed genetic variants, we observed a total of **2**  Additional file 2: Table S2. Association results for the multi-ancestry index SNPs with the gene prioritization
Genes (16): PPARG LIPA NPC1 CYP7A1 GPAM POR COL18A1 FGFR4 HP PCSK9 ABCB4 LCAT COMT PON1 NR1H3 TIMD4

Column: 13059_2022_2837_MOESM2_ESM.xlsx-Sheet1-Unnamed_25
Caption: S1 at 91 million genotyped and imputed genetic variants, we observed a total of **2**  Additional file 2: Table S2. Association results for the multi-ancestry index SNPs with the gene prioritization
Genes (99): VLDLR SDC4 CYP7A1 ACACB RASIP1 DENND4C TXNDC11 CPEB4 MARK2 FOXN3 GIGYF1 LPIN2 XRN1 SMG6 SLC67A1 COMT TBC1D13 PLCE1 ABCB4 ZFPM1 SPTA1 PDXDC1 RBCK1 APOH DNAJC13 FASN CLEC4M PPARG STAT3 TMEM150A JMJD1C DPP3 HIC1 FN1 XPO1 BPTF NPC1 FAM13A LIPA LPL SLC33A1 ZZEF1 TIMD4 FLACC1 LDLR LRBA ARCN1 LIPC FCGRT BRI3 PARP10 CTSB EVI5 MLXIPL HNF1A CYP4F12 BCL2L11 MTTP EFNA1 RRBP1 APOB AFF1 LIPG EML3 ST3GAL4 SEC16A ADH4 GPAM SDC1 EHBP1L1 SLC2A2 ARNT GBF1 NPC1L1 GAS6 ERLIN1 MITF COLEC11 ADRB1 NR1H3 GSTA1 PLTP PCK1 ABCA1 CETP INSR SETD1A PCSK9 HMGCR APOE ABCG8 ANGPTL4 PEX6 SETD5 MIMS1 PNPLA3 UBE2L3 ABCA8 NFAT5

Column: 13059_2022_2837_MOESM2_ESM.xlsx-Sheet1-Unnamed_26
Caption: S1 at 91 million genotyped and imputed genetic variants, we observed a total of **2**  Additional file 2: Table S2. Association results for the multi-ancestry index SNPs with the gene prioritization
Genes (268): PRKCE CYP7A1 GIPC2 NYNRIN PPP5C THBS3 SULT2A1 BPTF MTARC1 ANXA9 MLXIPL ARID1A SCCPDH FCGRT FRK MTTP CTBP2 PTPN3 TFG FOXN3 ARCN1 CD36 HIC1 ABCG5 PABPC4 SERPINA1 MYLIP ILRUN TSPAN14 TRPS1 MARCHF8 MGRN1 GAS6 FNDC3B ADH1B LPL CD14 PIAS4 TTC38 IGF2R SCARB1 PNPLA3 SPTY2D1 TP53 COBLL1 AKNA PGS1 TTC39B YDJC MET CCND2 UBAP2L CACUL1 PCSK6 ITPR2 ACTB RAB21 DNMT3B BEND3 STAG1 ACP2 LAMC1 FBRSL1 SUN2 PLCE1 APOL3 SESN1 GNL3 MCC SSBP3 GIGYF1 UGT1A8 CLDN15 FAM117B BCL2 SLC39A8 ST13 SEC23IP HNF4A POC1B TF PCK2 HPN DAB2 XRN1 PPP4R1 FUT2 UBE2L3 PCM1 UBASH3B SLC12A4 FIZ1 SNX13 SBNO2 ZDHHC24 PTTG1IP PDXDC1 AKIRIN1 MERTK PPARA PAQR9 RMI1 MMAB UNC5CL EEPD1 MON2 FMC1-LUC7L2 FCGR3A FABP4 PDE3A VEGFB PON1 ASAP3 COLEC11 YLPM1 VEGFA ATP8B1 FKBP4 ARF4 TNKS CITED2 HELZ LIPC MITF NF1 RBPJ MYO9B PPP6R2 SPATA20 WDR26 NSD1 LRBA CPEB4 APOH TRIB1 GLP2R FABP1 GPR146 MS4A7 TRIM5 TMBIM1 TMED5 HGFAC ABCA6 ARFGEF2 PXMP4 HSPA4 PLAUR RXRA NR1I2 CD163L1 IKZF3 NRP1 MTA2 LPA TBC1D8 JMJD1C LASP1 UBE3B FGFR1 UBE2I WNT2 HSD3B7 APOC1 ATF1 ATXN2L ST3GAL4 PPARG BMAL1 EVI5 PEX6 TMEM120A NUCB2 GALNT2 M6PR PROX2 CYP2A6 SH2B3 HK1 GALNT4 EMILIN2 LPIN2 H2BC5 IRS1 AKR1C4 TNS2 FLACC1 THADA AKT1 FADS1 ORM1 VIM BAHD1 B4GALT1 DENND4C JMY LCAT KPNB1 LGR6 VMA12 SMIM24 ZNF652 MAFB CEP68 NBEAL2 SDC1 CDKN1A PLTP ITGB6 NID2 MCM6 USP3 MACO1 SLC33A1 FNIP1 STAT3 ZPR1 DOCK6 CD300LG PPM1A RBCK1 LEPR KDM4B COPG2 SKAP1 GCKR CPEB2 CREB3L3 ZBTB10 ZBTB20 TNKS2 CNOT12 AHR DGKQ UBALD2 SEC16B DIP2B PKD1 SLC2A2 DDX42 RETREG3 SIPA1 GADD45G MBL2 TM6SF2 SOD1 PLXND1 ENDOG ZFPM1 UAP1L1 KMT2E USO1 CUX1 GAB2 TCF12 TNPO1 PLCG1 GATA4 FN1 GCHFR PNPLA2 ACO1 HDHD5 HIPK1 SMAD3 DPP3 ABCB11 PTPRJ

Column: 13059_2022_2837_MOESM2_ESM.xlsx-Sheet1-Unnamed_27
Caption: S1 at 91 million genotyped and imputed genetic variants, we observed a total of **2**  Additional file 2: Table S2. Association results for the multi-ancestry index SNPs with the gene prioritization
Genes (515): RORA NUFIP2 NCOA1 MPI PCCB LAMP1 CSF1 AMPD3 DPYD L3MBTL3 SSH1 KIAA0319L SLCO1B1 FGB EFNA1 ADRB1 THOP1 MTSS1 GPR180 PCSK6 MACO1 ABCA5 UNC5CL CREB1 CDA ZBTB10 SP1 RRBP1 SNX8 TOP1 SERTAD2 PEPD KLHDC7A R3HDM2 ONECUT1 ZNF487 MARCHF8 CMIP ESYT2 DOK7 KIT AKR1C4 IKZF1 ZMIZ1 GIMAP7 HAX1 MAFB PALM3 LITAF DSTYK MARK2 HMGA2 MARCO BNC2 POC5 CERS2 SBNO1 UBE2K ATP8B1 MIDEAS MGRN1 CSNK1G3 ZNF329 VGLL3 PRMT6 FCGR3A GLDC STARD3 DNAJC13 GOLGA4 PRKD2 MGAT5 GTF2A1 TOMM40 WDR81 SCAF11 CHD9 GATA3 DMGDH PFDN1 ZFP36L1 ZNF644 CDKAL1 TF TCF12 MIF SORT1 TM4SF5 INSIG2 PELO PPIF CAND2 PDGFC NR1I2 FNIP1 SNX11 ZNF746 PDE4C PTPRC H2AX AZIN1 LCORL SESN1 HPD TXNL4B GRAMD1A PDE3B BCL2 TNKS RAB10 NCOA2 PRKAR2B PABPC4 SERPINA1 MTTP MEIS1 GNMT PAQR9 ITSN2 CNKSR1 RPS6 KPNB1 BAHD1 CYSTM1 ABCG5 DGKQ APPL2 MIA2 RBM6 LILRB2 BMAL1 CTDSP2 SORCS2 WWP2 SLC39A8 SAR1A ITGAX PSORS1C1 TBC1D8 USP24 IQGAP2 PDE3A C17orf58 CELSR2 SHROOM3 ARID2 LASP1NB GFI1 GSTA2 SYNJ2BP MTARC1 CORO1C INPP5A CD300LG PPP4R1 TMEM147 GCLC LARP1B FADS2 VIM ANKRD28 ZC3H4 SNTB1 CLDN23 CASP8 IRF2BP2 PRR5L ARID1A LPA TTC39B IGF1R MET TRAM2 MARCHF5 OTUD7B KLF15 CYP2A6 TCF7L2 TNPO1 SLC25A29 NYNRIN RAB2A CNIH4 WDR82 MEGF9 TRIM5 ABHD15 TNKS2 ERGIC3 KRAS SPTLC3 CEP72 MICAL3 GCK CCDC116 NOSTRIN AXL PRKCE CERT1 VLDLR RXRA LYZ SORL1 KLF14 KCNJ12 FGFR1 SPOUT1 CYP26A1 TGDS CPS1 JAK2 ANGPTL8 PALM2AKAP2 PIK3C2A PTGER3 NFIC SLC19A3 SLC12A2 GGNBP2 TMEM120A SKI BMPR2 VASP DMTN NFIB MSL2 GCOM1 ELL COX7A2L FOXP1 IDUA HMGXB4 IPPK UBAP2L IRF2BP1 NRP1 RNF150 OIT3 STMN1 DENND1A EPHA2 PERM1 ADH5 LAMB1 SLC9B1 EIF4B HLA-G AGPAT5 MAP3K5 AHR LMF1 NR0B2 CD164 IGF1 ABRACL ALDH2 GALNT6 SMC6 RPS6KB1 NR1H4 UBE3B RIGI IGF2R DCP2 PCYOX1 ALKBH5 INO80E NKX3-1 APOL3 TMPRSS11E NUCKS1 PYGB SOX7 TGFB1 MAP3K4 KDSR ASCC3 ZNF552 ANGPTL3 FAM13A PPARG PLTP BPTF S1PR3 LIMS1 APOA1 ST13 LIPC BDNF GPRC5B SEC14L4 OSGIN1 NAGLU RNF103 RAB11B FBRSL1 ABCA1 TGOLN2 TSPAN14 TESK2 PEG3 INSR SDC1 NUFIP1 TMEM40 SMC4 PNLIPRP2 UGT2B4 GPCPD1 ABCA8 P3H4 FCGR2B GPIHBP1 COL4A2 IL38 ANO3 MS4A14 EEPD1 PPP5C TMEM115 SLC4A8 JAZF1 PLK2 TMEM106B WDR43 HGFAC SEC31A CHLSN FRK AKNA PPP2R1B FAM117B SFN BRWD1 TCF15 GOSR2 CCDC57 LEPR ADAR ARHGEF26 RBBP5 ZNF471 SCAF4 RNF144B CMTM6 LY96 ZPR1 MED23 DNAH10 TENT5C ZNF423 UBASH3B COBLL1 ZFPM2 SIPA1L3 APOL6 ASAP3 TMPRSS6 CCDC9B ABCG1 AFF1 CAST ZNF148 USP34 PPP1R13B REPS1 PLG OPRL1 CCND2 COG5 LHCGR PKN3 CYP26B1 CD40 MLXIPL MTUS1 ADAM15 SNX13 SETBP1 SH3YL1 BICRAL FFAR4 SARM1 TET2 TMEM25 CPT1A DNAH12 GALNT2 PIK3R1 XPO1 TIRAP IRS1 PLA2G6 HLA-A ACVR1C IRAG1 GCC2 ZFP28 DIP2B CHD4 GLYCTK MYLIP TNFAIP8 MICAL2 ANK1 WDR20 RELA USP1 IRF1 PPARA AKAP1 HELZ NRBP1 TRPS1 FIZ1 IL1RN PLXND1 FLT1 ARID5B ACP2 BRD1 DR1 NF1 CCDC77 ZNF703 TPRA1 SLC16A9 HERC1 WDR26 SEC16B CFTR EYA3 BACH1 HLA-DQB1 RABGAP1L TSHZ2 PRDM1 PLCG1 PLA2G12B XRN1 GSK3B ELF1 CHIT1 THRB TFR2 ZNFX1 ERICH4 NRIP1 BANP RREB1 GLP2R RHCE ERBB3 M6PR VCAN MAP3K1 TCEA3 NR5A2 TRIB1 YLPM1 CTRL F13B TRIM27 HDAC5 BMF GLTPD2 MITF ZNF638 MGA ANGPTL4 DGAT2 HSPA4 NTSR1 PTPN12 SACS VEGFA SLC25A37 QTGAL UBE2L3 ITPR2 SLC26A2 SNF8 THADA AVPR1A B4GALNT3 USP3 ZZZ3 CITED2 RSPO3 ADD1 MXD4 TSEN15 QSOX2 PTBP1 NAT2 ARHGEF15 KCNK3 PGS1 TMBIM6 KDELR2 HDGF BLTP3A SCARB1 HCAR1 PXK DMRT2 SDCBP BUD13 TMEM70 NFIA ADCY9 NAB1 RASIP1 SNN ADTRP

Column: 13059_2022_2837_MOESM2_ESM.xlsx-Sheet1-Unnamed_28
Caption: S1 at 91 million genotyped and imputed genetic variants, we observed a total of **2**  Additional file 2: Table S2. Association results for the multi-ancestry index SNPs with the gene prioritization
Genes (564): VMO1 MS4A6E ZNF574 LIMS1 ZC3H12C DLK1 UBN1 RAB44 KRAS ACSL5 SEC61A1 MYO19 CORO1C NECTIN2 RSPO3 TCEA3 USO1 PRKD2 MUC2 HOOK2 PLAUR MAPK10 ESYT2 BANP TGDS CEBPG MBNL1 BCL2 PID1 SKAP1 TCF15 ZRANB3 RNF145 SLC51A PEG3 EIF4A1 HDAC5 ADCY5 DHRS11 RAB2A SEMA3F SPIC ABRACL F2 KCNN4 BACE2 WASHC4 TRIM2 HLX ANP32B MYBL2 SH3YL1 NDFIP1 SPRED2 TMEM70 MITF ZMIZ1 KIF11 GABPB2 HELLS SLC22A4 SUMO3 MAPKBP1 ZFP91 ZNF607 HOXB7 ZFP1 RPS6KA1 SOX9 YLPM1 TIMP4 PLG PRKN ZNF235 SNX8 YDJC CUBN RBPJ SETBP1 MC4R EXOSC5 TRIM31 ALB TRIM5 TMEM163 TBC1D14 DTX3L SBSN SUMO1 ACTN3 PHC1 IRF2BP2 EML1 STAG1 TSPYL1 THOC1 TAOK2 SPRY4 MAP1A MEOX2 BNIP1 IGHMBP2 HADHA BDNF AKR1C3 LMF1 SHROOM3 ZCCHC8 SLC3A1 EPM2AIP1 PDE3B MPV17L2 SLC27A5 VGLL3 ABHD6 TRAF3 ABCG8 SOX21 SELENOI BMP7 BEND7 RBBP5 TRPS1 TYSND1 INPP4B KDM5A INHBC COBLL1 PRMT6 MOK ADM2 UBE2I EDC4 ATXN1 ITGA1 WNT6 LUC7L2 LYVE1 NFE2L3 TREML1 KMT5A ASCC2 DNAH12 INSIG1 SPC25 AREL1 LDLR EYA2 DAB2 PCCB LHCGR HTT TRIP11 BTAF1 AGT GATA6 CYSTM1 TMEM106B BNC2 FBLN1 KCNJ2 DNAH11 TF SCAP HPN DOCK6 BSND EEF2 MDH2 HDHD5 LBH STYXL1 DCUN1D2 QKI HERC1 USP35 GC COL4A2 RTN4RL2 SMAD3 REEP3 PDGFC STAT3 ANLN UGT2B15 CELF1 ARHGAP10 RAB26 POLK FOXO3 SPTLC3 SNX13 UNC13D SETDB2 RNF144B MARK2 PRL CCND1 GATAD2B ETV5 SERTAD2 SLC26A1 CEP68 C4orf36 ZNF554 LNX1 ITIH2 LGR4 POM121 LPA ARL15 AKIRIN1 KLF14 PLIN1 C5orf24 MACF1 ARHGEF28 TYRO3 GATA3 SLC25A30 PON2 H2BC11 CBFA2T2 ALOX5 HMGN1 WDR47 PRKAG1 LRIG1 VPS53 GNAI3 TMEM59L FBXL17 WBP4 AFF4 RSBN1L ITSN2 SSH2 RER1 CEBPA KLF15 C17orf58 CPSF6 GSTA2 CMIP ZFP64 FFAR4 JAZF1 TRANK1 TMEM150A MAF TRPC4AP FRS2 FBXO33 BPTF KIF13B E2F3 AOC1 ENTPD6 PTPRC ASCC3 PTEN IER2 LCORL ADH6 LILRB1 EPN1 PCM1 PPP5C SLC19A1 PCBP2 TIRAP RAB11B HMGA1 MBD4 EEIG1 ALLC PPP1R3B GFI1 BHMT ARID2 TP53BP1 PLIN4 TNFSF10 TIMCC CYTL1 ADAM20 TP53 CLEC4M HBB LGR6 GPR146 ALDH1A2 CCND3 MAFB PRDM16 CHSY3 CYP2C18 ARMC2 ACO1 ADCY4 SEMA5B PTGER3 GLUL LPIN3 SEC61B SYNJ2BP EVI2B MRTFB ADH1B HMGB1 TBX10 CFL2 GLYCTK APPL2 DSE MYCT1 TNKS SSH1 PCOLCE2 GRB7 VAMP5 FOXF1 CNIH3 CYP26A1 NR1H4 CYP2D6 F13B HERPUD2 CENPW AHR CDH5 MRPL14 DKK3 NT5DC1 TSC22D2 KNL1 RIC8B BRD2 ABHD12 PRKAA2 ARG1 ZNF292 UGT2B7 SAE1 DHCR24 AGBL2 NDN C5orf47 PSRC1 EML4 LONRF1 USP53 MEIS1 SOX17 PEPD PHF11 PDGFD PLPP3 ACVR1C SH2B3 TTC38 WWOX EFCAB13 NRL MSRA NFIB MAP2K5 RABEP1 FZR1 RPS6 CADM1 RMI2 CHMP3 PTPN3 PCIF1 VLDLR TOM1 CASP8 REPS1 ADNP2 FPR3 BHLHE41 SGCD CITED2 FDFT1 SSR3 FCHO2 HBP1 FGB MPO CYRIA EFCAB12 SECISBP2L TUT7 AP4B1 RGS17 COL18A1 SURF6 SERPINA6 KCNK3 HIVEP2 ZFHX3 THRB TLE3 CNPY3 TTC28 HSD17B11 EMSY ETNK1 ARHGEF19 SBNO1 GEN1 ACACB SSBP3 SOS2 ERGIC2 GSTM5 RBP4 TSG101 INHBB SLC17A8 ARHGAP15 DET1 ZNF385B NCK1 WDR81 CNOT12 EHBP1 CAND1 UBE2E2 FTO FOXE1 SCAF11 ADGRG7 NRDC FARP2 BCAS1 IL38 GSK3B FUT8 HBS1L RASGEF1A N4BP2L1 DCP2 ABCG5 FAM24B DYSF HK1 NOP58 MIDEAS SLC25A17 SULF2 FCGR2B MSI2 RFLNA TIGD6 PLA2G12A WNT2 FGFR2 LARP1B PTCRA ZC3H4 POC1B GPRC5B NRIP1 ZNF280D DNAH3 PPARG PLD1 SMG7 HEATR5A UVRAG PKD1 NFIA IKZF1 ANGPT2 GALNT4 EVI5L SETDB1 TSFM KLF13 HOMEZ UBE2D3 NPEPPS HFE QSOX2 NEGR1 FUT3 QPCTL RNF168 SGPP1 LPAR1 CSNK1A1 EMP1 CTSF RPL31 LRRK2 MEST PPARD RC3H1 CACNA1G EDEM3 MISO1 CCDC170 HMGA2 CDCA2 TDRD15 XKR8 THADA CCDC158 PREB MRPS7 MIIP NDRG2 ASAP3 TOP1 SDR9C7 ARF4 SEC16B SLC16A9 NSMAF NPHP3 ATOSA RAD23B PLOD3 EVI5 CREB3L2 HECTD3 CNIH4 PTPN11 MAPRE1 EGF MGST1 CBX3 SERPINA10 CCDC102A PLSCR4 ARL14EP FLT3 BRCA2 HSD17B4 MLYCD NFKB1 EBF1 PITPNC1 DLST SNTB1 HLF ZKSCAN4 IRF2 WWP2 DPP7 USP34 CIBAR2 EXOC6 TMCC2 BEND3 ZNF524 EP300 DDA1 DIDO1 MATN4 BICRA XRN1

Column: 13059_2022_2837_MOESM33_ESM.xlsx-Sheet1-Table_S22_Mouse_genes_with_lipid_phenotypes_silver_set
Caption: resulted in our silver set of 740 genes with mouse lipid phenotypes (Additional file **33**)  Additional file 33: Table S22. Mouse genes with lipid phenotypes (silver set)
Genes (738): FADS1 MIA2 OSM IL6R CTF1 FOXO1 ACADL TUFT1 EMC8 ASIP BATF3 PON1 SERPINA3 LRRC56 CYP27A1 CPT1A APOD FAM110B STK16 MSTO1 CLPS FABP4 CEACAM6 SLC52A3 SMPD3 HSD11B1 ATAD3A SERINC3 GNAO1 NRXN2 DHRS7C RARRES2 USP3 CUL7 OPTN LTAP1 GFER FBXL22 CTAGE1 APOB DAGLB ETV3 EPGN PLIN5 SCIMP HCAR1 GRIN2D ENAM IL1RN ACOT11 KISS1R LYPD3 LIPE APOA2 DDHD2 NPTN TYK2 SOAT2 HADHB GALR3 CPT1C G6PC2 PPARG CAND2 MLXIPL NOS3 MPV17 ACKR5 IRS1 KMT2B DHRS2 PLIN3 NPC2 PUS10 CD36 CHKB NISCH RXRB ABCB11 TTC28 GNA11 SOD2 ATG4B NXN PRDX3 FAM117B ASPM YDJC GNMT CYBA PHRF1 STARD3 ACSS1 CAV1 CCL23 ELMOD2 ATP11A FGF23 SLC27A1 LCLAT1 MOGAT2 PCGF2 COPG1 TNF DGAT2 ACAN UMOD B2M SSTR5 ALG8 SOX17 CBX6 HNF1A APOC3 P2RX7 BRD2 YWHAB LAMB2 ATP8B2 CREBBP MAPK8IP1 CNOT3 CERS6 ADIPOR1 MCU IL12A FCER1G UNC5CL CD160 HCAR2 KPNA1 APOA4 ANP32B SLC20A1 THRB KPNA2 ARRDC3 LPAR3 GPIHBP1 CEACAM3 TNIK AP1M2 HCAR3 BAG3 MGLL TRH NSF NODAL MARK2 SFTPA2 TNKS SEC14L2 PTGDR2 ANGPTL6 STAG3 TMEM100 HKDC1 DHCR24 TMEM145 WWOX SFTPA1 SULT2B1 MAPDA RFC1 CISD2 PMP2 SCD HBS1L ABCC2 LRRK2 MFSD2B ESRRA GPR42 DRG2 VAMP8 PTGIR PLIN4 MFSD2A CERK SDHA PDZK1 INTS9 ABCB6 TBC1D22A FGF21 PON3 ACADVL BAZ1B LIPG NBEAL1 C2CD5 PRKAR2B FFAR4 ESR1 STRADB SNF8 PITPNA ATN1 DBI NR0B2 ENHO SCUBE3 MED11 TGFB1I1 AMPD2 AKT1 SLC5A7 TLR2 XPA UBR1 LPCAT1 CTAGE9 NCOA3 TEX261 CEP55 NXPH4 GYS2 ESR2 DLK1 AGPAT4 PTGES ABCG8 BLOC1S2 PRKG1 MCL1 MC4R PLIN2 CEACAM5 HPR MMP9 NR1I3 DPP9 PITPNM1 ABHD8 DUSP3 GCK GALNT2 DAGLA TMEM237 THRA GPR108 CCL20 CNPY2 CYP11A1 APOA1 SETD1A FABP2 GOLGA7 KDM5B CENPO GEMIN4 LRRK1 NAAA CDKAL1 ATXN10 DNASE1L2 TMEM175 NCOA6 TMC6 CACFD1 PNPLA5 DIXDC1 PCSK5 PEX7 PHF11 LIF ABCB4 ARHGEF38 NUCKS1 SC5D PIK3R1 DGAT1 IFT122 ZNF664 GPAM AGPAT2 PLA2G1B FNDC7 ALOX12B HMX3 APOC4 G0S2 PPP1R35 TMEM203 HPN FAR1 NR1H4 PRF1 PNLIP HSPB3 ANGPTL3 PLTP HP ALOX5 PRLHR LIPA PTPN11 CIDEB ABCA3 RORA SLC13A5 TTLL4 BGLAP AQP9 FERRY3 ITCH VGF CLIC3 PRKAA2 TPCN2 APOA5 LPL FGL1 HSD17B4 NCOA5 C9orf50 OPA3 WNT1 PM20D1 PLD2 WDTC1 UBASH3A ZNF32 IL13 CHD8 PPARD ABCA2 DGKI AP2A2 DIO1 FBF1 BRD7 FFAR2 INPP5K RCN3 KLB LMF1 AEBP1 CTH PTPN23 ASPA TNFAIP1 GIMAP6 BHLHE40 TRUB2 TRIM39 SLC2A2 SIK3 CYB5D1 FOXA3 ACSL6 LRRC3 SMPD1 PLA2G6 IRF7 USP47 ARIH2 APC DBN1 APOE TRA2B CERS4 NKG7 SH3TC2 MARK4 SERPINA5 PMCH ATAD2B CIDEC OTUD7B PIK3C2A PARVB TSHR CBL ABCG4 PDPR SERTAD3 PEMT NR1H3 BHMT OSBPL11 LGI3 CYP27B1 SIRT7 NEURL4 RBPJ CLCNKA ZFYVE28 HSD3B7 SEC16B CERS1 LEPR RXFP2 NFASC MAPK10 NFATC4 CYP7A1 MBTPS1 PITX3 PLA2G2D KIT SIDT2 SLURP1 AQP7 TMEM132B LDLR PPARA SLC22A8 ABCA12 ASAH1 IGFALS PLCG2 CELSR1 SFTPB ECI1 NXNL1 TERF2IP PLXNB2 INSR CDKN1B NPHP3 CYB561 EML1 APOBEC1 EFTUD2 GPR146 PRSS3 PNPLA3 TRIM13 ANGPTL4 POLR2F C1QTNF5 PABPC4 NEU4 AGRP PZP NUBPL COL18A1 HFE LIPC ABHD16A ZC3H11B CEBPA ARV1 DCAF11 PNLIPRP2 SLC51A LCAT SAG CLCNKB DEGS1 CDKN1A PLA2G3 STAT6 PNPLA1 RNF10 ACSL5 GRIN3B DUOX2 PHYH CXCL9 FUCA1 ARHGDIA SIRT6 ERCC1 XBP1 TIAL1 SESN2 DUSP18 PLSCR1 SLCO1B3 VMP1 ANXA11 PCSK2 FRRS1L RAB3IP BEGAIN KRT35 ACER2 WRAP53 SAA1 SLC9A3 UBE3B ARVCF TNK2 GPBAR1 SLC2A4 CYP46A1 INSIG1 IGF2BP2 DDIT3 IFT140 ATP6V0D1 JUND SRCAP ABCA1 HADHA OAS1 DNAJC9 PEX26 CSF2 NPL NR1D1 ANKRD12 CYP4F3 MAP3K1 ABCA7 CEACAM7 RAPGEF3 MYL3 ACTB ZC3H11A SLCO2A1 TMEM167A FBXW10 NR5A2 PON2 TXNIP FAR2 NIPAL4 NQO1 ALOX5AP UCP1 PCYT2 CEACAM4 GBA1 CXCR2 VLDLR DUSP1 APOC1 FABP1 ZDHHC11 DDI2 PCSK9 PAOX ALDH2 RRAS PPIL3 ENTPD5 IFT80 STK11 NTF4 PAK1 SRA1 DYM MBD1 CCDC18 NUAK2 PPP1CC ARID3A FFAR3 LRP1 SERPINA12 THRSP NAB2 CHKA ABHD13 CDK12 ZFP91 TUBG1 PDE6B CES1 SLC37A4 PTGES3 EWSR1 SACK1G VPS51 DNAJC7 RSBN1 TM9SF4 MATN4 CRISPLD2 C3 NPC1 ST3GAL5 CLEC4C NUTF2 CHMP7 PANK1 IRS2 TMPRSS6 RAB5C CGREF1 IRF8 GPX1 MRO USP19 ZDHHC11B NES SLC38A2 ITGA2 USH1C APMAP NEGR1 APOC2 ARHGAP23 FA2H GDF1 HNF4A MTTP LCN2 SMOC1 SREBF1 PPARGC1B TFAP4 ACOX1 ACER3 ELK4 GCGR MMP11 GCKR SERPINE1 NPC1L1 CYP17A1 BCO2 EFR3B ABCC4 DNAJC5G HELLS HPS6 MLXIP ASXL1 CEACAM8 CCKAR PPM1L AHRR BNIP2 ERF TBC1D10A RHBDL1 ACADS PLA2G10 METTL16 SIRT3 BBS4 CRB2 LIMA1 MUC2 SIK2 VPS13C LPIN2 PDIA4 AGO3 LNPEP PDK4 PEX10 KLF15 PLA2G15 THEM5 ASAH2B SYNDIG1L ABCG1 SMC6 ARSA TMEM51 SEC24A FAM13A FADS2 CFB DLG4 TRMT10A BAHD1 KIF13B MTOR CYTH3 SSTR1 TCF19 EXOC3L2 SETBP1 DCUN1D3 COL11A2 NCOA1 ZDHHC4 ACER1 NFIL3 ABCA8 TM6SF2 EMID1 SLCO1B1 KLF12 ANO6 TAPBPL MUC1 MPZL3 NOTUM POR LRBA CFTR BMAL1 LDHB APOF GK5 SGMS1 RASA3 KIAA1549 ACACB USHBP1 CEL EPX TRPC1 CXCL14 RGS16 CEACAM1 KLHL8 LRP5 BPNT1 ATXN2 SCARB1 LPCAT3 SLC27A5 CYP4F2 SERTAD2 PCK1 COQ4 SAR1B SREBF2 FFAR1 ARRB2 BSCL2 PRKCD CEACAM16 TPPP PTGIS CD300LG AQP3 CPEB4 ALOXE3 BCAT2 ACMSD AP4E1 C5AR1 PPP1R3C FADS3 CRTC1 SLC3A1 OR52H1 RASAL2 DUSP7

Column: 13059_2022_2837_MOESM17_ESM.xlsx-Sheet1-Unnamed_19
Caption: in the UK Biobank and MVP with all lipid multi-ancestry index variants (N = **17**)  Additional file 17: Table S9. PheWAS UKB-MVP meta-analysis results for each index lipid variant at Bonferroni threshold for multiple testing p<=3.5e-8)
Genes (325): KPNB1 H2BC5 ANK1 PDE3A GCK LPL TRAF4 APPL2 INPP5A GOLGA4 JMJD1C IRS1 TRPS1 ARID1A BCL2L11 KDELR2 HMGA1 SUMO3 CYP2B6 CYP2C18 ATP8B1 PITPNM2 LMAN2 TP53BP1 CMIP WWP2 LIPC FBRSL1 FAM13A TUBGCP6 ETV5 NF1 HOXB6 JAK2 PLTP NR0B2 HERC1 HM13 PCK1 MITF FGB ABCB11 BCL2 ANKRD28 PDS5A YDJC PTPRC PTEN TRAPPC12 NR5A2 KDM1A ZFP36L2 CASP8 MGRN1 CYP1A1 STAT3 FGFR2 CENPP CDCA2 CPEB4 SLC27A5 BPTF TET2 PABPC4 GLYCTK KIT ACADS HELLS MARK2 RPS6KB1 PIK3R1 XPO1 RRBP1 RELA NRP1 SSBP3 AFF1 WDR26 ATXN2 CDKN2C ADCY5 BCL3 COL4A2 SMC4 RBM39 COMT ZNFX1 KDM6B PLCG1 AMPD2 PPARA EPN1 TNKS BRI3 GABBR1 NPC1 CTSB TIRAP SLC2A2 ACOX1 SDC1 MEIS1 COX16 PPP1R3B PCSK9 PCM1 ZNF652 IRF1 SUMO1 APOM SETBP1 FCGRT TF LEPR APOE ATXN2L PLA2G12B TRIM27 SKI HK1 UBE2E2 LCA5L HLA-A ABCB4 RILP SGPP1 GFI1 ITSN2 PLAUR APOA1 GBF1 CLDN15 CDKN1A TMED5 DENND4C SPTA1 TTC28 ANGPTL3 GSK3B ASXL1 GNAI2 EEF2 GNAI3 ZKSCAN4 BRWD1 HBB ZZEF1 MON2 PPARG TOP1 ZNF292 AP1G1 TP53 DNMT1 WDR6 ALDH2 MED1 CUL4A SOX17 HP ACTB LCAT EIF4B BRD2 INSR ACO1 IGF1R SREBF1 PRDM16 ITPR2 NF2 A1CF AHR PEX6 BMAL1 MYL4 MLXIPL LRBA MLXIP TSC22D4 ABCA5 PRKAR2B IRF2BP2 CETP OGDH TCF7L2 GATA4 TNKS2 EIF4E HLX SLC67A1 FGFR4 CHD4 LPIN2 BTAF1 CCS APOB JMY NSD1 CTBP2 USP3 RBP4 PRRC2A LCORL HMGCR PDXDC1 ARNT EP300 GIPC2 ABCA1 IGF2R SPRED2 SCD SIDT2 HNF4A EBF1 ACACB COBLL1 NR1H3 BRCA2 GCLC ZFPM2 RORA B4GALT1 TRPC4AP POM121 SLC12A2 UGT2B4 SMG6 JUND PREB CYP7A1 MGA VLDLR PPARD AKT1 ANKHD1 SIPA1L3 UBXN4 PTPN12 P4HA1 LIPG PTPN11 ZFPM1 PNPLA2 CELF1 HSD3B7 SDC4 CYP26A1 GSTA1 ABCG5 STAG1 GOSR2 QKI MYLIP HSD17B11 TSG101 PRPF38B HMGA2 CEBPA FOXN3 ITIH2 SRRM1 BRCA1 CYP27A1 LDLR LIPA MERTK SERPINF2 PRKN SLC25A29 LGR4 PDE3B TGFB1 NFE2L1 TBC1D14 CHD9 HPN TMEM150A RXRA CUBN MYO9B MLEC PLG APOH GATAD2B VIM ZMIZ1 CSK EVI5 GAS6 DAB2 HNF1A ESYT2 LRPAP1 ITGA1 IKZF1 GALNT2 DDX17 NFAT5 SP1 VEGFA TRIB1 NUCB1 FOXP1 NCOA2 SETD5 PRKCE CBX3 MICAL3 HADHA F2 FGFR1 LDLRAP1 GPAM KNL1 TSPYL1 CREB1 MTTP POR SERPINA1 ANGPTL4 FN1 CITED2 PRKD2

Column: 13059_2022_2837_MOESM30_ESM.xlsx-Sheet1-Unnamed_10; 13059_2022_2837_MOESM30_ESM.xlsx-Sheet1-Unnamed_11
Caption: expression of 20 genes in lipid-related tissues (liver, adipose, or skeletal muscle; Additional file **30**)  Additional file 30: Table S20. Colocalization results for the sex-specific loci
Genes (15): GANAB FADS3 KLF14 FADS1 DMXL1 HCAR3 AQP10 PIGV GPAM LHCGR UGT2B17 LIPC TMEM258 ADAR CETP

Column: 13059_2022_2837_MOESM7_ESM.xlsx-Sheet1-Unnamed_1
Caption: of our 102 PoPS + prioritized lipid genes observed in the database (Additional file **7**)  Additional file 7: Table S5. Lookup of all prioritized lipid genes in the Therapeutic Target Database 2022
Genes (102): LPL STAT3 PTPN11 PLG TGFB1 FGFR2 CETP DHCR24 MIF RPS6KA1 IGF1R NFKB1 ABCA1 FGFR1 COMT IGF2R MERTK DNMT1 TP53 ALDH2 NRP1 RORA CD14 TOP1 GSK3B PLAUR LGR4 RXRA VEGFA HMGCR OGDH SERPINA1 LEPR LIPA KIT BCL2 CEBPA ACACB FABP1 KDM1A XPO1 PPARA TNKS F2 MET EP300 THRB HP CYP26A1 CASP8 IGF1 SP1 PPARG FLT1 HTT FCGRT KRAS NR1H4 KIF11 ANGPTL3 SDC1 GRB2 TF TNKS2 LCAT IRS1 PPM1A MTTP APOH PCSK9 PDE3A M6PR AHR APOE APOA1 FN1 APOB LDLR INSR PPARD TSG101 ABCB4 SOD1 AKT1 SCD LIPG GCK BRD2 GAS6 PTPRC PRKCE P4HA1 RPS6KB1 COL18A1 ITGA1 JAK2 HBB FGFR4 MYB CTSB SMAD3 NR1H3
